Paper: PMC8451970
Gene lists read by software from the paper's tables and supplementary files (Rummagene). Names were converted to human gene symbols, whatever the organism studied; row order is not kept.

Column: Table_2.DOCX-0-Gene
Caption: in the TAN module, and the top 20 nodes were screened for further analysis (**Supplementary Table 2**)  Click here for additional data file
Genes (12): TIMP1, FCGR3A, CYBB, ITGB2, SPI1, C1QA, ANKS4B, LSP1, PLEK, CD14, CD53, PLEKHO2

Column: fgene-12-726387.nxml--ID
Caption: P-value in univariate Cox analysis was < 0.05, five candidate genes could be screened (**Table 1**)  Results of the univariate Cox regression analysis between gene expression and OSANKS4BTIMP1CTSDNFKB2ZNF703
Genes (5): ANKS4B, ZNF703, TIMP1, NFKB2, CTSD
